Paper: PMC9406217
Gene lists read by software from the paper's tables and supplementary files (Rummagene). Names were converted to human gene symbols, whatever the organism studied; row order is not kept.

Column: cancers-14-03958.nxml--Target
Caption: for their potential to phenocopy the G2/M delay seen with the loss of FOXD1 (**Table 2**)  Candidate compounds identified from transcriptome analysisMMP13SUZ12APEX1TMEM167AUNC5BCXADRAGPSPME1FOXM1EP300LGALS9HHIPS100PC1QTNF1ANGPTL4CXCL5SEMA3CLTBP1
Genes (17): AGPS, ANGPTL4, APEX1, C1QTNF1, CXADR, CXCL5, EP300, FOXM1, HHIP, LGALS9, LTBP1, MMP13, S100P, SEMA3C, SUZ12, TMEM167A, UNC5B
